Paper: PMC12236040
Source: Rummagene, which extracts columns of genes from supplementary tables. Genes are given as human symbols even where the study used another organism, and not in the table's order.

Column: 12943_2025_Article_2397.nxml-Table_1-Immune_checkpoints
Genes (10): NCR3LG1 ICOS TNFRSF4 TNFRSF18 VTCN1 TIGIT KLRK1 CD28 CD47 CTLA4
